Paper: PMC8770278
Source: Rummagene, which extracts columns of genes from supplementary tables. Genes are given as human symbols even where the study used another organism, and not in the table's order.

Column: Table_1.docx-2-Gene
Caption: were identified based on the predefined criteria (OB ≥ 30% and DL ≥0.18) ( **Supplementary Table 1**)  Click here for additional data file
Genes (43): RAF1 PLAU CYP3A4 RUNX2 PARP1 CCND1 IL6 FOS CHEK2 HIF1A NFE2L2 PTGS1 CAV1 AKR1B1 CYP1B1 NQO1 BCL2 RASSF1 PPARG CYP1A1 ICAM1 MYC ERBB2 PRKCA PTGER3 HSPB1 VCAM1 ACHE VEGFA CASP3 GSTP1 BIRC5 GSTM1 EGFR CASP9 AHR RELA CCNB1 TP63 CASP8 COL3A1 RB1 IGFBP3
